Paper: PMC11273608
Gene lists read by software from the paper's tables and supplementary files (Rummagene). Names were converted to human gene symbols, whatever the organism studied; row order is not kept.

Column: ja4c02171_si_001.pdf-143-Atom; ja4c02171_si_001.pdf-144-Atom
Genes (10): C12orf57, C2, C3, C4A, C5, C6, C7, C9, PLAC8, SUPT20H

Column: ja4c02171_si_001.pdf-145-Atom_1
Genes (5): C12orf57, C2, C3, C4A, C9

Column: ja4c02171_si_001.pdf-145-Atom_2
Genes (6): C12orf57, C4A, C5, C6, C7, SUPT20H

Column: ja4c02171_si_001.pdf-145-Atom_3
Genes (5): C5, C6, C7, PLAC8, SUPT20H

Column: ja4c02171_si_001.pdf-146-Atom_3
Genes (5): C3, C5, C6, C7, PLAC8

Column: ja4c02171_si_001.pdf-146-Atom_4; ja4c02171_si_001.pdf-146-Atom_5
Genes (7): C12orf57, C4A, C5, C6, C7, PLAC8, SUPT20H

Column: ja4c02171_si_001.pdf-147-Atom_2
Genes (6): C12orf57, C2, C3, C4A, C5, PLAC8

Column: ja4c02171_si_001.pdf-148-Atom
Genes (7): C12orf57, C4A, C5, C6, C9, PLAC8, SUPT20H

Column: ja4c02171_si_001.pdf-148-Atom_1
Genes (7): C12orf57, C2, C3, C5, C6, C7, SUPT20H

Column: ja4c02171_si_001.pdf-148-Atom_2
Genes (7): C2, C3, C4A, C6, C7, PLAC8, SUPT20H

Column: ja4c02171_si_001.pdf-148-Atom_3
Genes (8): C12orf57, C2, C3, C4A, C5, C7, PLAC8, SUPT20H
